Paper: PMC4139381
Source: Rummagene, which extracts columns of genes from supplementary tables. Genes are given as human symbols even where the study used another organism, and not in the table's order.

Column: pone.0105639.s004.docx-0-Gene_Symbol
Caption: analysis of 13 genes (including 12 target genes and one reference gene POLR2A [16], **Table S3**)  The gene symbol and ABI assay ID of 12-gene signature and reference gene. (DOCX)  Click here for additional data file
Genes (12): ASPM, CCNB2, CDT1, CKAP2L, H1-1, KIF20A, MAD2L1, MELK, NCAPD2, PFN2, R3HDM1, ZWINT
